Paper: PMC4846102
Source: Rummagene, which extracts columns of genes from supplementary tables. Genes are given as human symbols even where the study used another organism, and not in the table's order.

Column: kepi-11-02-1145329.nxml--Unnamed_11
Caption: The top 10 CpG probes derived from the fixed-effects EWAS meta-analysis are presented in **Table 3**  Top 10 CpG probes (meta P < 1.00e-04) derived from the EWAS meta-analysis of prenatal maternal stress exposure in neonates, sorted by ascending meta P-value (ntotal = 1,740)Nearest gene (s)MAD2L1BPPPIL3;NIF3L1C1orf213;ZNF436TMPRSS11ESC4MOLPHACTR1PVRL1IRX4
Genes (6): NECTIN1, TMPRSS11E, MAD2L1BP, PHACTR1, IRX4, MSMO1
